Paper: PMC12304434
Source: Rummagene, which extracts columns of genes from supplementary tables. Genes are given as human symbols even where the study used another organism, and not in the table's order.

Column: FSN3-13-e70687.nxml-TABLE_1-Gene
Genes (6): ABCG1, NR1H4, GAPDH, CARM1, ABCG5, ABCB11
